Paper: PMC10356060
Source: Rummagene, which extracts columns of genes from supplementary tables. Genes are given as human symbols even where the study used another organism, and not in the table's order.

Column: JAH3-12-e027273-s001.pdf-0-Protein; JAH3-12-e027273.pdf-12-Protein
Caption: We do consider supplementary analysis on a subgroup with smoking status measurements in Data **S1**  Data S1–S2Tables S1–S12Figures S1–S2  Click here for additional data file
Genes (11): BTN3A2, CD83, EFEMP1, FAM3B, GAS6, GDF15, ICAM1, ITGA11, LILRB4, SCGB3A2, TNFRSF1B

Column: JAH3-12-e027273-s001.pdf-0-Protein_1; JAH3-12-e027273.pdf-12-Protein_1
Caption: We do consider supplementary analysis on a subgroup with smoking status measurements in Data **S1**  Data S1–S2Tables S1–S12Figures S1–S2  Click here for additional data file
Genes (10): CCL25, CDCP1, CST3, CTSZ, EPHB4, IL18R1, IL6, PLAUR, TCN2, TNFRSF1A

Column: JAH3-12-e027273-s001.pdf-0-Protein_2; JAH3-12-e027273.pdf-12-Protein_2
Caption: We do consider supplementary analysis on a subgroup with smoking status measurements in Data **S1**  Data S1–S2Tables S1–S12Figures S1–S2  Click here for additional data file
Genes (12): CCL18, CCL19, CCL2, CDH1, CKAP4, HAVCR1, IL10RB, IL2RA, LIFR, PRSS8, SPON2, TNFRSF10B

Column: JAH3-12-e027273-s001.pdf-0-Protein_3; JAH3-12-e027273.pdf-12-Protein_3
Caption: We do consider supplementary analysis on a subgroup with smoking status measurements in Data **S1**  Data S1–S2Tables S1–S12Figures S1–S2  Click here for additional data file
Genes (14): CCL14, CCL3, CST5, CTSL, CXCL16, CXCL8, HNMT, IL6, LAMP3, LGALS4, MMP10, PGF, TFF3, TNFSF13

Column: JAH3-12-e027273-s001.pdf-0-Protein_4; JAH3-12-e027273.pdf-12-Protein_4
Caption: We do consider supplementary analysis on a subgroup with smoking status measurements in Data **S1**  Data S1–S2Tables S1–S12Figures S1–S2  Click here for additional data file
Genes (11): ADM, AREG, CCL11, CCL20, CCL7, CPA1, CPB1, KRT19, PCSK9, PRSS2, REG3A

Column: JAH3-12-e027273-s001.pdf-1-AMBP; JAH3-12-e027273.pdf-13-AMBP
Caption: We do consider supplementary analysis on a subgroup with smoking status measurements in Data **S1**  Data S1–S2Tables S1–S12Figures S1–S2  Click here for additional data file
Genes (10): CHIT1, CLEC4C, CLEC4D, DPP10, FGF21, ITM2A, NPPB, QPCT, SIT1, TIMD4
